Paper: PMC10874581
Source: Rummagene, which extracts columns of genes from supplementary tables. Genes are given as human symbols even where the study used another organism, and not in the table's order.

Column: 12967_2024_4970_MOESM1_ESM.docx-0-Targets
Genes (6): BCAT1 GAPDH MTHFD2L NNMT PIGT PLA2G4A
